Paper: PMC12719499
Source: Rummagene, which extracts columns of genes from supplementary tables. Genes are given as human symbols even where the study used another organism, and not in the table's order.

Column: Table1.xlsx-Table_S2-Table_S2_DEGs_of_epithelial_subtypes
Genes (379): ACKR3, ACVR1B, ACVR2A, ADGRG1, ADIRF, AHI1, AHR, AKT1, ALCAM, ANXA1, ANXA2, ANXA4, APOB, APP, AQP3, AREG, ARF1, ARG1, ATF3, ATG12, AZGP1, AZU1, B2M, BAG3, BAX, BBLN, BCL2L1, BECN1, BIRC5, BMP1, BMP7, BMPR1A, BST2, BTG1, C1QC, CALD1, CALM1, CALM2, CALM3, CAV1, CCL3L3, CCND1, CD14, CD164, CD24, CD276, CD36, CD3E, CD44, CD47, CD55, CD58, CD59, CD63, CD68, CD74, CD79A, CD81, CD9, CDH1, CDKN1A, CEACAM1, CEACAM6, CELSR1, CELSR2, CFD, CFLAR, CHEK1, CHI3L1, CIDEA, CIITA, CLDN4, CLEC2B, CLOCK, CLU, COL16A1, COL17A1, COL18A1, COL1A1, COL21A1, COL27A1, COL4A5, COL5A3, COL6A1, COL9A2, CRIP1, CRP, CRYAB, CSF1, CSK, CTNNB1, CTSG, CXCL14, CXCL16, CXCL17, DDIT3, DDR1, DNMT1, DST, DUSP1, DUSP2, DUSP4, DUSP5, DUSP6, EFNA1, EFNA4, EFNB1, EFNB2, EGFR, EIF5A, EPHA2, EPHA4, EPHB2, EPHB3, EPHB4, EPHB6, ERBB2, ERBB3, ESR1, ETV4, EZH2, EZR, FABP5, FASN, FGFR2, FGFR3, FKBP11, FOS, FOXP3, FZD6, G6PD, GADD45B, GAS6, GATA3, GLUD1, GLUL, GPNMB, GPX1, GPX3, GSN, GSTP1, H2AZ1, H4C3, HCAR2, HDAC1, HDAC3, HDAC4, HDAC5, HIF1A, HILPDA, HLA-A, HLA-B, HLA-C, HLA-DPA1, HLA-DQB1, HLA-DRA, HLA-DRB1, HLA-E, HMGB2, HMGN2, HSD17B2, HSP90AA1, HSP90AB1, HSP90B1, HSPA1A, HSPA1B, HSPB1, IER3, IFI27, IFITM1, IFITM3, IFNGR1, IFNGR2, IGF1R, IGF2R, IGFBP3, IGFBP7, IL10RB, IL11, IL11RA, IL12RB2, IL13RA1, IL15RA, IL17B, IL17RA, IL17RB, IL18, IL1R1, IL1RAP, IL1RN, IL20, IL20RA, IL22RA1, IL32, IL33, IL34, IL36G, IL4R, IL6ST, INSR, IRF3, ITGA2, ITGA3, ITGA6, ITGAM, ITGAV, ITGB1, ITGB4, ITGB5, ITGB8, JAG1, JAK1, JUN, JUNB, KLF2, KRAS, KRT1, KRT10, KRT13, KRT14, KRT15, KRT16, KRT17, KRT18, KRT19, KRT23, KRT4, KRT5, KRT6A, KRT6B, KRT6C, KRT7, KRT8, KRT80, LAMP2, LCN2, LDLR, LGALS1, LGALS3, LGALS3BP, LGALS9, LMNA, LTBR, LY6D, LYN, MAF, MAP1LC3B, MAPK13, MAPK14, MIF, MKI67, MMP14, MMP7, MT1X, MT2A, MTOR, MX1, MYC, MZT2A, NDRG1, NFKBIA, NLRC5, NLRP1, NOD2, NOTCH1, NOTCH2, NOTCH3, NPPC, NR1H2, NR3C1, OAS1, OAS3, OASL, OLFM4, OSMR, PARP1, PCNA, PHLDA2, PPARA, PPARD, PRSS2, PSAP, PTGES2, PTGES3, PTGS1, PTK6, PTTG1, RAC1, RAMP3, RARA, RARG, RB1, RBPJ, RELA, RELT, RORA, RPL21, RPL22, RPL32, RPL34, RPL37, RXRA, RXRB, RYK, S100A10, S100A2, S100A4, S100A6, S100A8, S100A9, S100B, S100P, SAA1, SAT1, SCGB3A1, SEC23A, SEC61G, SELENOP, SERPINB5, SFN, SLC2A1, SLPI, SMAD2, SMAD3, SMARCB1, SNAI2, SOD1, SOD2, SOSTDC1, SOX4, SOX9, SPP1, SPRY4, SQSTM1, SRC, SREBF1, ST6GAL1, STAT1, STAT3, STAT6, STMN1, SYK, TACSTD2, TAP1, TGFBR1, THBS2, TIMP1, TM4SF1, TNFAIP6, TNFRSF10B, TNFRSF12A, TNFRSF14, TNFRSF17, TNFRSF18, TNFRSF1A, TNFRSF21, TNFSF10, TNFSF15, TOP2A, TP53, TPM1, TPM2, TUBB, TUBB4B, TYK2, TYMS, UBE2C, VEGFA, VHL, VIM, WIF1, WNT2B, WNT3, WNT5A, WNT7B, XBP1, YBX3, YES1, ZFP36

Column: Table1.xlsx-Table_S3-Table_S3_Genes_associated_with_pseudotime_in_healthy_vulvar_epithelium
Genes (815): ABL1, ABL2, ACE, ACE2, ACKR1, ACKR3, ACKR4, ACTA2, ACTG2, ACVR1, ACVR1B, ACVR2A, ACVRL1, ADGRA2, ADGRA3, ADGRB2, ADGRB3, ADGRD1, ADGRE1, ADGRE2, ADGRE5, ADGRF1, ADGRF3, ADGRF4, ADGRF5, ADGRG1, ADGRG2, ADGRG3, ADGRG5, ADGRL1, ADGRL2, ADGRL4, ADGRV1, ADIPOQ, ADIRF, ADM2, ADORA2A, AGR2, AHI1, AHR, ALCAM, ANGPT1, ANGPT2, ANGPT4, ANGPTL1, ANXA4, APOA1, APOB, APOD, APP, AQP3, AREG, ARF1, ARG1, ARHGDIB, ARTN, ATG10, ATG12, ATG5, ATM, ATR, AXL, AZGP1, AZU1, B3GNT7, BAG3, BAX, BBLN, BCL2L1, BECN1, BEST1, BID, BMP3, BMP4, BMP5, BMP6, BMP7, BMPR1A, BMPR2, BMX, BRCA1, BST1, BST2, BTG1, BTK, C11orf96, C1QA, C1QB, C5AR2, CALB1, CALM1, CALM2, CALM3, CAMP, CASP3, CASP8, CASR, CCL11, CCL13, CCL15, CCL18, CCL19, CCL20, CCL21, CCL23, CCL26, CCL28, CCL3, CCL3L3, CCL4, CCL4L2, CCL5, CCL7, CCR1, CCR10, CCR2, CCR5, CCR7, CCRL2, CD14, CD163, CD164, CD19, CD2, CD209, CD24, CD27, CD274, CD28, CD300A, CD33, CD34, CD36, CD37, CD38, CD3D, CD3E, CD3G, CD4, CD40, CD40LG, CD44, CD48, CD52, CD53, CD55, CD58, CD59, CD5L, CD68, CD69, CD70, CD74, CD79A, CD80, CD83, CD84, CD86, CD8A, CD8B, CD9, CDH1, CDH11, CDH5, CDKN1A, CDKN3, CEACAM1, CEACAM6, CELSR2, CFD, CFLAR, CHEK2, CHGA, CHI3L1, CIDEA, CIITA, CLCF1, CLDN4, CLEC10A, CLEC12A, CLEC14A, CLEC1A, CLEC2B, CLEC2D, CLEC4A, CLEC4D, CLEC4E, CLEC5A, CLEC7A, CLOCK, CLU, CMKLR1, CNTFR, COL11A1, COL14A1, COL15A1, COL1A1, COL1A2, COL3A1, COL4A1, COL4A2, COL5A2, COL5A3, COL6A2, COL6A3, COL8A1, COL9A1, COL9A2, COL9A3, COTL1, CPA3, CPB1, CRP, CRYAB, CSF1, CSF1R, CSF2, CSF2RA, CSF2RB, CSF3, CSF3R, CSHL1, CSK, CST7, CTLA4, CTNNB1, CTSG, CTSW, CUZD1, CX3CL1, CX3CR1, CXCL1, CXCL10, CXCL12, CXCL16, CXCL17, CXCL2, CXCL3, CXCL5, CXCL6, CXCL8, CXCL9, CXCR1, CXCR2, CXCR3, CXCR4, CXCR5, CXCR6, CYP19A1, CYP1B1, CYSTM1, DDC, DDIT3, DDR2, DHRS2, DMBT1, DNMT3A, DNTT, DPP4, DUSP1, DUSP2, DUSP4, DUSP5, DUSP6, EFNA1, EFNA4, EFNA5, EFNB1, EFNB2, EFNB3, EGF, EIF5A, ELANE, ENG, ENTPD1, EOMES, EPCAM, EPHA2, EPHA3, EPHA4, EPHA7, EPHB2, EPHB3, EPHB4, EPHB6, EPOR, ERBB2, ERBB3, ESAM, ESR1, ETS1, ETV4, ETV5, EZH2, EZR, FABP4, FABP5, FASLG, FASN, FCER1G, FCGBP, FCGR3A, FCRLA, FES, FFAR2, FFAR3, FFAR4, FGF1, FGF12, FGF13, FGF18, FGF2, FGF7, FGF9, FGFR1, FGFR3, FGG, FGR, FKBP11, FLT1, FLT3LG, FN1, FOS, FOXF1, FOXP3, FPR1, FYB1, FYN, FZD1, FZD3, FZD4, FZD5, FZD6, FZD7, FZD8, G6PC2, G6PD, GADD45B, GATA3, GC, GCG, GDF10, GDF15, GDF3, GDF6, GDF9, GDNF, GLUL, GNLY, GPBAR1, GPER1, GPR183, GPX3, GSN, GSTP1, GZMA, GZMB, GZMH, GZMK, HAVCR2, HBA1, HBB, HCAR2, HCAR3, HCK, HCST, HDAC1, HDAC3, HDAC4, HDAC5, HGF, HIF1A, HILPDA, HLA-DPA1, HLA-DPB1, HLA-DQA1, HLA-DQB1, HLA-DRA, HLA-DRB1, HLA-DRB5, HLA-E, HMGN2, HPGDS, HSD17B2, HSD3B2, HSP90AA1, HSP90AB1, HSP90B1, HSPA1A, HSPA1B, HSPB1, HTT, IAPP, ICAM1, ICAM2, ICAM3, ICOS, ICOSLG, IDO1, IER3, IFI27, IFIH1, IFIT1, IFITM1, IFNA1, IFNAR1, IFNAR2, IFNB1, IFNGR1, IFNGR2, IFNL2, IFNL3, IGF1, IGF2, IGF2R, IL10, IL10RA, IL10RB, IL11, IL12A, IL12B, IL12RB1, IL12RB2, IL13RA1, IL15, IL16, IL17A, IL17B, IL17D, IL17RA, IL17RB, IL17RE, IL18, IL18R1, IL1A, IL1B, IL1R1, IL1R2, IL1RAP, IL1RN, IL2, IL20, IL20RA, IL22RA1, IL23A, IL24, IL27RA, IL2RA, IL2RB, IL2RG, IL32, IL33, IL33R, IL34, IL36G, IL3RA, IL4R, IL6, IL6ST, IL7, IL7R, INHA, INHBA, INHBB, INS, INSR, IRF3, IRF4, ITGA1, ITGA5, ITGA9, ITGAE, ITGAL, ITGAM, ITGAV, ITGAX, ITGB2, ITGB5, ITGB6, ITK, ITM2A, JAG1, JAK1, JAK2, JCHAIN, JUN, JUNB, KDR, KIT, KITLG, KLF2, KLK3, KLRB1, KLRK1, KRAS, KRT1, KRT10, KRT17, KRT18, KRT19, KRT20, KRT23, KRT24, KRT4, KRT7, KRT8, KRT80, KRT86, LAG3, LAIR1, LAMP2, LCN2, LDLR, LEFTY1, LEFTY2, LEP, LGALS1, LGALS3, LGALS9, LIF, LIFR, LMNA, LMTK1, LPAR5, LTB, LTBR, LTF, LUM, LY75, LYN, LYZ, MAF, MAML2, MAP1LC3B, MAPK13, MAPK14, MARCO, MECOM, MERTK, MGP, MIF, MMP1, MMP10, MMP12, MMP16, MMP19, MMP2, MMP3, MMP7, MMP8, MMP9, MPO, MRC1, MS4A1, MS4A4A, MSMB, MTOR, MXRA8, MYC, MYH11, MYL9, MZB1, MZT2A, NANOG, NCR1, NDRG1, NFKB1, NFKBIA, NGFR, NKG7, NLRC4, NLRP1, NLRP2, NLRP3, NOD2, NOSIP, NOTCH2, NOTCH3, NPPB, NPPC, NPR1, NPR2, NPR3, NR1H2, NR1H3, NR1H4, NR3C1, NRG4, NRIP3, NRXN1, NRXN3, NTRK2, OAS1, OAS2, OASL, OLFM4, OLR1, OSM, OSMR, OXER1, OXGR1, P2RX5, P2RY12, PDCD1, PDCD1LG2, PDGFB, PDGFC, PDGFD, PDGFRA, PDGFRB, PECAM1, PF4, PGF, PGR, PHLDA2, PIGR, PLA2R1, PLAC8, PNOC, POU5F1, PPARA, PPARD, PPARG, PPBP, PRF1, PROK2, PROKR1, PRSS2, PSAP, PSCA, PTGDR2, PTGDS, PTGES, PTGES2, PTGES3, PTGIS, PTGS1, PTGS2, PTK2, PTK6, PTPRC, PTPRCAP, QRFPR, RAC1, RAC2, RAD51, RAMP1, RAMP2, RAMP3, RARA, RARB, RARG, RARRES1, RARRES2, RB1, RBPJ, REG1A, RELA, RELT, RGCC, RGS1, RGS2, RGS5, RIGI, RNF43, RORA, RPL21, RPL22, RPL32, RPL34, RPL37, RSPO1, RSPO2, RSPO3, RUNX3, RXRA, RXRB, RYK, S100A4, S100A8, S100A9, S100B, S100P, SAA1, SAA2, SCG5, SEC23A, SEC61G, SELENOP, SELL, SELPLG, SERPINA1, SERPINA3, SERPINB5, SFN, SIGIRR, SLC2A1, SLC2A4, SLC40A1, SLPI, SMAD2, SMAD4, SMARCB1, SMO, SNAI1, SOX2, SOX4, SOX9, SPARCL1, SPINK1, SPOCK2, SPP1, SPRY2, SQSTM1, SRC, SREBF1, SRGN, SST, ST6GAL1, ST6GALNAC3, STAT1, STAT3, STAT4, STAT5A, STAT5B, STAT6, SUCNR1, SYK, TACSTD2, TAGLN, TAP2, TBX21, TCL1A, TEK, TFEB, TGFB1, TGFB2, TGFB3, TGFBR1, THBS1, TIE1, TIGIT, TLR1, TLR2, TLR3, TLR4, TLR5, TLR7, TLR8, TNF, TNFAIP6, TNFRSF10A, TNFRSF10D, TNFRSF11A, TNFRSF11B, TNFRSF12A, TNFRSF13B, TNFRSF18, TNFRSF19, TNFRSF1A, TNFRSF1B, TNFRSF4, TNFRSF9, TNFSF10, TNFSF12, TNFSF13B, TNFSF14, TNFSF15, TNFSF18, TNFSF4, TNFSF8, TNFSF9, TOX, TPM1, TPM2, TPSAB1, TPSB2, TSC22D1, TSHZ2, TSLP, TTR, TUBB4B, TWIST1, TWIST2, TXK, TYK2, TYROBP, UBE2C, UCP1, UPK3A, VCAM1, VCAN, VEGFA, VEGFB, VEGFC, VEGFD, VHL, VPREB3, VSIR, VTN, VWF, WIF1, WNT10B, WNT11, WNT2, WNT5A, WNT5B, WNT7B, WNT9A, XBP1, XCL1, XCL2, YBX3, YES1, ZFP36

Column: Table1.xlsx-Table_S3-Unnamed_5
Genes (133): ADGRG6, AKT1, ANXA1, ANXA2, AR, ATF3, B2M, BATF3, BCL2, BGN, BIRC5, BMP1, BMP2, C1QC, CALD1, CAV1, CCL2, CCL8, CCND1, CD276, CD47, CD63, CD81, CELSR1, CENPF, CHEK1, COL12A1, COL16A1, COL17A1, COL18A1, COL21A1, COL27A1, COL4A5, COL5A1, COL6A1, CRIP1, CXCL14, DCN, DDR1, DLL1, DNMT1, DST, EGFR, EMP3, FAS, FGFR2, GAS6, GLUD1, GPNMB, GPX1, H2AZ1, H4C3, HDAC11, HLA-A, HLA-B, HLA-C, HMGB2, IFITM3, IFNG, IGF1R, IGFBP3, IGFBP5, IGFBP6, IGFBP7, IL11RA, IL15RA, IL6R, ITGA2, ITGA3, ITGA6, ITGB1, ITGB4, ITGB8, KRT13, KRT14, KRT15, KRT16, KRT5, KRT6A, KRT6B, KRT6C, LAMP3, LGALS3BP, LY6D, MET, MKI67, MMP14, MRC2, MST1R, MT1X, MT2A, MX1, NLRC5, NOTCH1, NRG1, OAS3, PARP1, PCNA, PDGFA, PTHLH, PTTG1, ROR1, RPS4Y1, S100A10, S100A2, S100A6, SAT1, SCGB3A1, SERPINH1, SMAD3, SNAI2, SOD1, SOD2, SOSTDC1, SPRY4, STMN1, TAP1, TGFBR2, THBS2, TIMP1, TM4SF1, TNFRSF10B, TNFRSF14, TNFRSF17, TNFRSF21, TOP2A, TP53, TUBB, TYMS, VIM, WNT2B, WNT3, WNT7A

Column: Table1.xlsx-Table_S4-Table_S4_DEGs_in_healthy_vulva_vs_HPV16_vHSIL_epithelium
Genes (101): ANXA2, ARF1, B2M, BAG3, BAX, BCL2L1, BMP7, BTG1, CALM1, CALM2, CALM3, CD24, CD36, CD74, CDKN1A, CELSR1, CSK, CTNNB1, DDR1, DNMT1, EFNA1, EFNB1, EIF5A, EPHA2, EZH2, EZR, FABP5, FZD6, G6PD, GATA3, GLUL, GPX1, GPX3, GSTP1, H2AZ1, H4C3, HDAC1, HMGB2, HSP90AA1, HSPB1, IFI27, IFNGR1, IL15RA, IRF3, ITGAV, ITGB5, JAG1, JAK1, JUN, JUNB, KRT13, KRT80, LAMP2, LTBR, LY6D, MAF, MAPK13, MAPK14, MIF, MKI67, MT2A, MX1, NFKBIA, NOD2, NOTCH1, NOTCH2, NOTCH3, NR1H2, OAS3, PCNA, PTGES3, RAC1, RARG, RORA, RPL21, RPL22, RPL32, RXRA, S100A10, S100A6, S100A8, S100A9, SERPINB5, SFN, SLPI, SMAD2, SOD1, SOD2, SOSTDC1, SQSTM1, STAT3, STMN1, TNFRSF1A, TNFSF10, TOP2A, TUBB, VEGFA, VHL, XBP1, YBX3, ZFP36

Column: Table1.xlsx-Table_S4-Unnamed_7
Genes (39): ANXA1, AQP3, CCND1, CD3E, CDH1, COL17A1, COL9A2, CRIP1, CRP, CXCL14, DUSP5, EGFR, ERBB2, FASN, FGFR3, GPNMB, HSP90AB1, HSP90B1, HSPA1A, HSPA1B, IER3, ITGB4, KRT10, KRT14, KRT15, KRT17, KRT5, KRT6A, KRT6B, KRT6C, LMNA, MZT2A, NDRG1, PSAP, RPL34, S100A2, TNFRSF12A, TUBB4B, TYK2
